Source: Rummagene, which extracts columns of genes from supplementary tables. Genes are given as human symbols even where the study used another organism, and not in the table's order.

Genes (12): MT-ATP6, MT-ATP8, MT-CO1, MT-CO2, MT-CO3, MT-ND1, MT-ND2, MT-ND3, MT-ND4, MT-ND4L, MT-ND5, MT-ND6
Column: 41598_2025_16187_MOESM1_ESM.docx-1-Genes

Paper: PMC12365136
